Paper: PMC7873592
Source: Rummagene, which extracts columns of genes from supplementary tables. Genes are given as human symbols even where the study used another organism, and not in the table's order.

Column: fonc-10-581051.nxml--Unnamed_3
Caption: in our study. The basic characteristics of all the studied patients are shown in **Table 1**  Basic clinicopathological molecular characteristics of 108 metastasis colorectal cancer patientsMSKRASNRASHRASBRAFFirst-line chemotherapy
Genes (5): KRAS NRAS BRAF HRAS MTR
